Paper: PMC12765949
Gene lists read by software from the paper's tables and supplementary files (Rummagene). Names were converted to human gene symbols, whatever the organism studied; row order is not kept.

Column: mmc1.pdf-9-Unnamed_0; mmc3.pdf-21-Unnamed_0
Genes (14): FGFR2 LRP1B NTRK1 ARID1A IDH1 CTNNB1 BRCA2 MUC16 EPAS1 DNAH5 PCDH15 HERC2 GATA3 KDM6A

Column: mmc1.pdf-9-Unnamed_1; mmc3.pdf-21-Unnamed_1
Genes (14): BAP1 HRAS GNAQ FAT1 DNMT3A LZTR1 EIF1AX CDH1 KMT2D PIK3CA APC MUC4 NTRK2 IGLL5

Column: mmc1.pdf-9-Somatic_Mutation; mmc3.pdf-21-Somatic_Mutation
Genes (13): MET TP53 ALB FLT3 CSMD3 PBRM1 ATRX VHL PPP2R1A BRAF KMT2C NTRK3 TTN

Column: mmc1.pdf-9-Unnamed_2; mmc3.pdf-21-Unnamed_2
Genes (13): NPM1 FBXW7 BTG2 ALK CDKN2A RYR2 PTEN PTMA KRAS ROS1 TG SF3B1 NF2

Column: mmc1.pdf-9-Unnamed_3; mmc3.pdf-21-Unnamed_3
Genes (12): IDH2 ABCA13 SYNE1 PCLO SPOP SETD2 NRAS CIC RET RB1 BRCA1 SMAD4
